Paper: PMC5998885
Source: Rummagene, which extracts columns of genes from supplementary tables. Genes are given as human symbols even where the study used another organism, and not in the table's order.

Column: 12918_2018_563_MOESM1_ESM.xlsx-1-Gene_symbol
Caption: in the Fig. 2. Based on the defined criteria (FDR < 0.05 and fold-change ≥**1**)  Table S1. The identified differently expressed genes are listed in the Table S1. Both upregulated and downregulated genes are given based on the defined criteria. (XLSX 52 kb)
Genes (447): POSTN, IGF2R, SPOCK1, HIC1, DENND2D, CCND2, HIVEP1, CEBPA, HOXD1, PLA2G4A, FKBP11, ACSL3, LRIG1, RRAGD, CBS, EGFL6, SLC38A1, LTBP1, ASNS, FMOD, ENO2, ZIC1, GNAI2, MCC, SOD3, MAF, PLAAT4, MMP14, CFDP1, PPIF, CELF2, COL6A1, IGFBP5, STRN3, TNFRSF1B, UBE2H, SLC12A7, RAC2, MACF1, ZNF451, CTSC, KLF10, MAP3K7CL, GLT8D2, CADM3, PDLIM4, ITGA7, BMP2K, CRLF1, SERPINB9, GSAP, TNFRSF21, MAOB, HSPB6, EXT1, IL32, CTSK, BST1, RERE, TNFAIP8, AOPEP, ARID1A, TGFBR2, CXCL3, IL24, PTGS2, TYMP, EHD2, MAPT, PHACTR1, TOM1L1, MARK1, ATP1B1, AMPD3, ABHD18, RPP25, WTAP, PSPH, UGCG, PENK, NPAS2, ZBED8, FLT3LG, CLSTN2, COL15A1, MAPKAPK2, LAMB1, SLC15A3, PRELP, OASL, BMP2, CPED1, LEP, ARHGDIA, SLC39A8, PDPN, NFKB2, ELK1, HACD1, AFF1, RGS3, NFKBIA, NLGN1, ACTC1, EIF5, NUP50, ARL4C, CDON, SLC29A1, ZC3HAV1, ADSL, ATM, CCNB1IP1, LYST, ADAMDEC1, CCL2, STYK1, ITIH5, SMURF2, HLA-B, ANTXR1, TAOK2, ACKR3, PAWR, PPP1R10, EHD1, RGS7, SEMA3F, HTR2B, NAMPT, COL4A4, CLCF1, TMEM204, SECISBP2L, ZNF721, EIF2D, RRBP1, RBPJ, RAB11B, JUNB, MTO1, PTGES, SHTN1, ATP6V0E1, CDK18, ADGRG6, MAP7, AGTR1, RSAD2, PYCR1, CXCL1, SRGN, SHMT2, RELB, EEA1, OLFML2B, SLC2A5, SCAMP4, PXN, NFKBIE, PTPRF, FGFR2, ARSB, WLS, MMP1, IFNGR1, WASL, TBX3, SHROOM2, ZCCHC2, B3GALT2, CXCL5, SLC43A3, H4C15, NYNRIN, NEDD4L, PPARG, RASA2, COX7A1, BRD8, NFIX, TNFAIP6, BIRC3, GPNMB, SORBS3, ICAM1, TRHDE, JADE1, SLC4A7, FAR2, LY6E, IL6, TRIB3, TNC, ALDH2, FOSL1, DEPTOR, SLC11A2, CFH, PTK7, WARS1, TBC1D9, ATP2B4, BMP6, ANKRD12, ADIRF, TMEM176A, BACE2, NXN, AVEN, PTP4A1, RPL31, AGRN, DCHS1, CD248, NAIP, EGR1, CREG1, GPM6B, SLC1A4, CA12, HSF1, PDE4A, RBPMS, ELL2, MCTP2, NFE2L3, TPCN1, RAPGEF2, CLDN11, ANGPTL4, ASTN1, TCF21, SZRD1, PCSK5, GCA, HMOX1, BGN, RNF19B, SAT1, FGFR1, PLAU, ABL1, PDLIM5, MME, ABCA1, CSF2, ABHD2, COL4A2, MSC, TP53I11, PALM, IARS1, NOVA1, KIAA1549L, SSH1, MSL2, EDN1, GCH1, PALMD, UXS1, YWHAE, RPS10, GRINA, STC2, SMAD7, SLC22A4, CYP26B1, KCTD15, HCK, ECM1, GEM, NIBAN1, GMPR, CALR, DENND2A, MAFF, PCK2, SDC2, RETREG1, BDKRB1, HDAC9, SLC7A11, PPARGC1A, BCL7A, JUND, SCAF4, CAPN15, NDN, SLC24A3, SMAD3, THOC2, CTSH, CCL5, MAP3K5, GPER1, ITPKB, HSPG2, QPCT, SEC24D, ACTA2, ITGB8, GDF5, PLIN2, IRAK3, RBM3, CLIC2, INHBE, CCDC85B, STC1, DNAJC7, ANGPTL2, CXCL8, AGA, IL6R, CRIP2, BMP4, KDELR1, TNIK, IFIT2, IGF2BP3, TNFAIP3, L1CAM, VAMP2, ADGRA2, C3, RRAD, DAAM1, TLN1, TNFAIP2, IGFBP4, RIN3, SDC3, KDM5C, WFDC1, SEMA4D, IL13RA2, SAXO6, FNBP1, MTHFD2, EPS8, GADD45A, KAT6A, ZFP36L2, SEL1L3, ANKRD6, BRD2, TMEM132A, SCPEP1, TMEM259, BTG2, F2R, SGCG, GPSM2, NOX4, HLA-F, PLAUR, GLS, TAPBP, KPNA4, KDELR3, SUB1, BEX4, PANX1, IFI6, LIF, STAT1, CXCL2, ZFP36L1, ARG2, CSF1, CDC42BPB, PDK4, MAP2K6, EPB41L1, MAFB, PSAT1, COMP, MID1, RASSF4, EZR, ADGRB2, HERC5, CTH, MITF, EIF4EBP1, SNAP25, NR4A3, SERPINB2, CCL20, EIF5A, CRIP1, CST6, MSX2, GNL3L, AKAP12, CYP7B1, BCAT1, KRT7, CAPG, ZNF652, ENPP4, CX3CL1, PSG1, NFATC4, MMD, OLFML1, CTSS, SLC16A6, UBR2, B4GALT5, DRAM1, NRG1, QPRT, LAPTM5, PLTP, C1QTNF1, IRF1, FOSL2, SSBP3, SFPQ, CNOT3, C2orf68, ATN1, HK2, HES1, L3MBTL1, C21orf91, LIMK1, COL6A2, CDKN2C, DPP4, PPP1R15A, ITGBL1, ABCB4, RPL37A, IL6ST, ANXA3, CPEB1, FAIM, PHGDH, EIF4B, NOTCH2, TMEM176B, HSD11B1, AKT2, LRRC37A3

Column: 12918_2018_Article_563.nxml--Gene
Caption: The enrichment of hub genes given in the Table **4**  Significant GO Biological terms and pathway analysis for top 10 hub genes identified from the whole PPI network of DEGs based degree of nodeAKT1IL6NFKB1STAT3STAT1RAC1EGR1IL8RELARAC3mTOR
Genes (10): NFKB1, STAT3, EGR1, IL6, STAT1, RAC1, RAC3, CXCL8, RELA, AKT1
